Paper: PMC7959734
Gene lists read by software from the paper's tables and supplementary files (Rummagene). Names were converted to human gene symbols, whatever the organism studied; row order is not kept.

Column: Table_4.XLS-Additional_file_Table_S2_List_o-KO_name
Caption: used as an internal reference gene. The primers were designed by Primer Premier 6 (**Supplementary Table 2**)  Click here for additional data file
Genes (31): PTGDS B3GALT2 CYP51A1 TRIM47 RDH12 CHRM5 EBP ASH1L PMP22 FDPS DNAJB1 HABP4 PMVK DHCR7 HSD17B7 CTRL MCM3 DUSP1 MYO5A TGFB3 HBEGF ACLY EGR1 H2BC21 P2RX7 ST8SIA6 CDC6 FDFT1 HMGCR CYP7A1 MCU
